Gene lists read by software from the paper's tables and supplementary files (Rummagene). Names were converted to human gene symbols, whatever the organism studied; row order is not kept.

Genes (46): CELF3, ELAVL2, FMR1, HNRNPA1L2, HNRNPK, HNRNPU, HNRNPUL1, KHDRBS3, MBNL1, MBNL2, MBNL3, NCBP2, NONO, NPM1, PABPC1L, PABPN1, PCBP4, PTBP1, PTBP2, RBFOX2, RBFOX3, RBM22, RBM38, RBM42, RBM4B, RBM5, RBMX, RBMXL1, SF3A3, SF3B4, SFPQ, SNRPA, SNRPB2, SRSF1, SRSF12, SRSF2, SRSF6, SRSF7, SRSF9, TIA1, U2AF1, U2AF2, ZCRB1, ZFP36, ZNF638, ZRANB2
Column: media-3.xlsx-1-Logistic_Regression-Unnamed_1

Genes (18): ELAVL1, FMR1, HNRNPK, NONO, PCBP4, PTBP1, RBFOX2, RBMXL1, RBMY1A1, RBMY1B, SF3B1, SF3B4, SRSF1, SRSF2, SRSF7, U2AF1, U2AF2, XRN2
Column: media-3.xlsx-1-Logistic_Regression-Unnamed_5

Genes (51): ALKBH5, CELF1, CELF3, CPEB3, CPSF2, CPSF6, CSTF2T, ELAVL1, FMR1, GEMIN5, HNRNPA1L2, HNRNPA2B1, HNRNPF, HNRNPK, HNRNPU, HNRNPUL1, KHDRBS3, LSM11, MBNL1, MBNL2, MTPAP, NCBP2, NPM1, NUDT21, PABPC1L, PABPN1, PCBP4, PTBP2, RALY, RBFOX2, RBFOX3, RBM22, RBM38, RBM42, RBM4B, RBM8A, RBMX, SF3A3, SLBP, SRSF1, SRSF12, SRSF6, SRSF9, SUGP2, TIA1, TNRC6C, WTAP, ZCRB1, ZFP36, ZNF638, ZRANB2
Column: media-3.xlsx-2-Gene_Expression-Unnamed_1

Genes (23): CPEB3, CPSF1, CPSF3, CPSF4, EFTUD2, EIF4A3, ESRP1, FIP1L1, HNRNPK, HNRNPL, HNRNPM, KHDRBS3, NONO, PTBP1, RALY, RBM38, RBM4, RBMXL1, SRSF12, TNRC6C, U2AF2, XRN2, YTHDC1
Column: media-3.xlsx-2-Gene_Expression-Unnamed_5

Genes (39): CPEB3, ELAVL2, FUS, FXR1, HNRNPA2B1, HNRNPA3, HNRNPK, IGF2BP2, KHDRBS3, LIN28A, LIN28B, NONO, PABPC1L, PABPN1, PSPC1, QKI, RBFOX2, RBFOX3, RBM4, RBM4B, RBM5, RBMXL1, RBMY1A1, RBMY1D, RBMY1E, RBMY1J, SF3B1, SF3B4, SFPQ, SNRPA, SNRPB2, SRSF1, SRSF2, SRSF3, SRSF7, TAF15, TIA1, YTHDC1, ZFP36
Column: media-3.xlsx-2-CisBP-RNA-Unnamed_1

Genes (19): CPEB3, ELAVL1, FMR1, LIN28A, LIN28B, PCBP4, PTBP1, PTBP2, RBM28, RBMXL1, RBMY1A1, RBMY1B, RBMY1D, RBMY1E, SF3B1, SNRPA, SNRPB2, SRSF1, SRSF3
Column: media-3.xlsx-2-CisBP-RNA-Unnamed_5

Genes (11): BUD13, NCBP2, NONO, PPIG, PRPF8, SRSF1, SRSF9, U2AF1, U2AF2, XRN2, ZRANB2
Column: media-3.xlsx-3-CLIP-Seq-Unnamed_1

Genes (7): BUD13, PPIG, PRPF8, SF3B4, SRSF1, U2AF1, U2AF2
Column: media-3.xlsx-3-CLIP-Seq-Unnamed_5

Genes (623): A1CF, AAR2, AARS1, AATF, ABCF1, ACIN1, ADAR, ADARB1, ADARB2, AFF2, AGGF1, AGO1, AGO2, AGO3, AHCYL1, AHNAK, AICDA, AKAP1, AKAP17A, AKAP8, AKAP8L, AKR1C4, AKT2, ALKBH5, ALYREF, API5, APLP1, APOBEC1, APOBEC2, APOBEC3C, APOBEC4, APOLD1, APP, AQR, ARL6IP4, ASCC1, ATP5F1C, ATP6V1G2, BARD1, BCAS2, BCCIP, BCLAF1, BOP1, BRDT, BTG2, BUD13, BUD31, C1QBP, CACTIN, CASC3, CCAR1, CCAR2, CCDC124, CCNB1, CCNH, CCNT1, CD2BP2, CDC40, CDC5L, CDC73, CDK11A, CDK11B, CDK12, CDK13, CDK7, CDK9, CELF1, CELF2, CELF3, CELF4, CELF5, CELF6, CHTOP, CIRBP, CIRSR, CLASRP, CLK1, CLK2, CLK3, CLK4, CLNS1A, CLP1, CMTR1, CNOT1, CNOT6L, CNOT7, CNOT8, CPEB1, CPEB3, CPEB4, CPSF1, CPSF2, CPSF3, CPSF4, CPSF6, CPSF7, CRNKL1, CSDC2, CSTF1, CSTF2, CSTF2T, CSTF3, CTNNBL1, CTR9, CWC15, CWC22, CWC27, DAZAP1, DBR1, DCPS, DDX1, DDX19B, DDX20, DDX21, DDX23, DDX24, DDX27, DDX28, DDX39A, DDX39B, DDX3X, DDX41, DDX46, DDX47, DDX5, DDX51, DDX52, DDX55, DDX6, DHX15, DHX16, DHX30, DHX32, DHX35, DHX38, DHX8, DHX9, DKC1, DNAJC2, DNAJC21, DNAJC8, DQX1, DROSHA, DYRK1A, ECD, EEF2, EFTUD2, EIF2S1, EIF2S2, EIF3A, EIF3D, EIF3G, EIF4A3, EIF4B, EIF4G1, EIF4G2, ELAVL1, ELAVL2, ELAVL4, ERCC2, ERCC3, ERN1, ERN2, ESF1, ESRP1, ESRP2, ESS2, EWSR1, EXOSC9, FAM120A, FASTK, FASTKD2, FASTKD4, FASTKD5, FIP1L1, FKBP4, FMR1, FRG1, FUBP3, FUS, FXR1, FXR2, G3BP1, G3BP2, GCFC2, GEMIN2, GEMIN4, GEMIN5, GEMIN6, GEMIN7, GEMIN8, GLRX3, GPATCH1, GPKOW, GRSF1, GRWD1, GTF2F1, GTF2F2, GTF2H1, GTF2H2, GTF2H3, GTF2H4, GTF2H5, H2AB2, HELB, HLTF, HMX2, HNRNPA0, HNRNPA1, HNRNPA1L2, HNRNPA2B1, HNRNPA3, HNRNPAB, HNRNPC, HNRNPD, HNRNPF, HNRNPH1, HNRNPH2, HNRNPH3, HNRNPK, HNRNPL, HNRNPM, HNRNPR, HNRNPU, HNRNPUL1, HSPA1A, HSPA8, HSPD1, HTATSF1, IGF2BP1, IGF2BP2, IGF2BP3, ILF2, ILF3, ISY1, ISY1-RAB43, IVNS1ABP, IWS1, JMJD6, KHDRBS1, KHDRBS3, KHSRP, KIF1C, KIN, KYAT3, LARP4, LARP7, LEO1, LGALS3, LIN28B, LSM1, LSM10, LSM11, LSM2, LSM3, LSM4, LSM5, LSM6, LSM7, LUC7L, LUC7L2, LUC7L3, MAGOH, MAGOHB, MAK16, MATR3, MBNL1, MBNL2, MBNL3, METTL14, METTL3, MNAT1, MPHOSPH10, MSI2, MTPAP, MTREX, NAA15, NAA38, NCBP1, NCBP2, NELFE, NFX1, NOL12, NOL3, NONO, NOVA1, NOVA2, NPM1, NSRP1, NSUN2, NUDT21, NUFIP2, NUSAP1, OBI1, PA2G4, PABPC1, PABPC1L, PABPC4, PABPN1, PAN2, PAN3, PAPOLA, PAPOLG, PARN, PCBP1, PCBP2, PCBP4, PCF11, PDCD11, PDCD7, PDE12, PES1, PHF5A, PHF6, PHRF1, PIK3R1, PKM, PLCB1, PLRG1, PNN, PNPT1, POLDIP3, POLR2A, POLR2B, POLR2C, POLR2D, POLR2E, POLR2F, POLR2G, POLR2H, POLR2I, POLR2J, POLR2K, POLR2L, PPARGC1A, PPIE, PPIG, PPIH, PPIL1, PPIL3, PPIL4, PPP1R8, PPP1R9B, PPP2CA, PPP2R1A, PPP4R2, PPWD1, PQBP1, PRKACA, PRMT5, PRMT7, PRP4K, PRPF18, PRPF19, PRPF3, PRPF31, PRPF38A, PRPF38B, PRPF39, PRPF4, PRPF40A, PRPF40B, PRPF6, PRPF8, PRX, PSIP1, PSPC1, PTBP1, PTBP2, PTBP3, PTCD2, PUF60, PUM1, PUM2, PUS1, QKI, RAB43, RALY, RAMAC, RAVER1, RAVER2, RBFOX1, RBFOX2, RBFOX3, RBM10, RBM11, RBM15, RBM15B, RBM17, RBM20, RBM22, RBM23, RBM25, RBM26, RBM27, RBM28, RBM3, RBM34, RBM38, RBM39, RBM4, RBM41, RBM42, RBM4B, RBM5, RBM8A, RBMX, RBMX2, RBMXL1, RBMY1A1, RBMY1B, RBMY1D, RBMY1E, RBMY1F, RBMY1J, RBPMS, RCC2, RECQL, RHEB, RNASEL, RNF113A, RNF113B, RNF20, RNF40, RNGTT, RNMT, RNPC3, RNPS1, RO60, RP9, RPS10, RPS13, RPS19, RPS26, RPS3, RPS3A, RRAGC, RRP9, RSRC1, RTF1, SAFB, SAFB2, SAP18, SARNP, SART1, SART3, SBDS, SCAF1, SCAF11, SCAF4, SCAF8, SCNM1, SERBP1, SETX, SF1, SF3A1, SF3A2, SF3A3, SF3B1, SF3B2, SF3B3, SF3B4, SF3B5, SF3B6, SFPQ, SFSWAP, SLBP, SLC39A5, SLTM, SLU7, SMN1, SMN2, SMNDC1, SND1, SNRNP200, SNRNP25, SNRNP27, SNRNP35, SNRNP40, SNRNP48, SNRNP70, SNRPA, SNRPA1, SNRPB, SNRPB2, SNRPC, SNRPD1, SNRPD2, SNRPD3, SNRPE, SNRPF, SNRPG, SNRPN, SNU13, SNUPN, SNW1, SON, SPEN, SREK1, SREK1IP1, SRFBP1, SRP68, SRPK1, SRPK2, SRRM1, SRRM2, SRRT, SRSF1, SRSF10, SRSF11, SRSF12, SRSF2, SRSF3, SRSF4, SRSF5, SRSF6, SRSF7, SRSF8, SRSF9, SSB, SSRP1, SSU72, STAU1, STIP1, STRAP, SUB1, SUCLG1, SUGP1, SUGP2, SUPT5H, SUPT6H, SUPV3L1, SYF2, SYMPK, SYNCRIP, TAF15, TARDBP, TDRD3, TENT2, TENT4B, TFIP11, TGS1, THOC1, THOC2, THOC3, THOC5, THOC6, THOC7, THRAP3, TIA1, TIAL1, TIAM2, TMBIM6, TNRC6B, TNRC6C, TOB1, TRA2A, TRA2B, TRIM56, TRIP6, TRPT1, TSEN15, TSEN2, TSEN34, TSEN54, TSLIG1, TSLIG2, TSLIG3B, TSSK2, TTF2, TUFM, TUT1, TXNL4A, TXNL4B, U2AF1, U2AF1L4, U2AF2, UBE2L3, UBL5, UCHL5, UHMK1, UPF1, UPF2, UPF3B, USB1, USP39, USP4, USP49, UTP18, VIRMA, WAC, WBP11, WBP4, WDR3, WDR33, WDR43, WDR77, WDR83, WT1, WTAP, XAB2, XPO5, XRCC5, XRCC6, XRN2, YBX1, YBX3, YTHDC1, YTHDC2, ZC3H11A, ZC3H14, ZC3H3, ZCCHC8, ZCRB1, ZFP36, ZFP64, ZMAT2, ZMAT5, ZNF326, ZNF473, ZNF638, ZRANB2, ZRSR2
Column: media-4.xlsx-TCGA-GE-Survival_associations_for_gene_expression_of_RBPs_in_TCGA_coxph_function

Genes (612): A1CF, AAR2, AARS1, ABCF1, ACIN1, ADAR, ADARB1, ADARB2, AFF2, AGGF1, AGO1, AGO2, AGO3, AHCYL1, AHNAK, AICDA, AKAP1, AKAP17A, AKAP8, AKAP8L, AKR1C4, AKT2, ALKBH5, ALYREF, API5, APLP1, APOBEC1, APOBEC2, APOBEC3C, APOBEC4, APOLD1, APP, AQR, ARL6IP4, ASCC1, ATP5F1C, ATP6V1G2, BARD1, BCAS2, BCCIP, BCLAF1, BRDT, BTG2, BUD13, BUD31, C1QBP, CACTIN, CASC3, CCAR1, CCAR2, CCDC124, CCNB1, CCNH, CCNT1, CD2BP2, CDC40, CDC5L, CDC73, CDK11A, CDK11B, CDK12, CDK13, CDK7, CDK9, CELF1, CELF2, CELF3, CELF4, CELF5, CELF6, CHTOP, CIRBP, CIRSR, CLASRP, CLK1, CLK2, CLK3, CLK4, CLNS1A, CLP1, CMTR1, CNOT1, CNOT6L, CNOT7, CNOT8, CPEB1, CPEB3, CPEB4, CPSF1, CPSF2, CPSF3, CPSF4, CPSF6, CPSF7, CRNKL1, CSDC2, CSTF1, CSTF2, CSTF2T, CSTF3, CTNNBL1, CTR9, CWC15, CWC22, CWC27, DAZAP1, DBR1, DCPS, DDX1, DDX19B, DDX20, DDX21, DDX23, DDX24, DDX27, DDX28, DDX39A, DDX39B, DDX3X, DDX41, DDX46, DDX47, DDX5, DDX51, DDX55, DDX6, DHX15, DHX16, DHX30, DHX32, DHX35, DHX38, DHX8, DHX9, DKC1, DNAJC2, DNAJC21, DNAJC8, DQX1, DROSHA, DYRK1A, ECD, EEF2, EFTUD2, EIF2S1, EIF2S2, EIF3A, EIF3D, EIF3G, EIF4A3, EIF4B, EIF4G1, EIF4G2, ELAVL1, ELAVL2, ELAVL4, ERCC2, ERCC3, ERN1, ERN2, ESF1, ESRP1, ESRP2, ESS2, EWSR1, EXOSC9, FAM120A, FASTK, FASTKD2, FASTKD4, FASTKD5, FIP1L1, FKBP4, FMC1-LUC7L2, FMR1, FRG1, FUBP3, FUS, FXR1, FXR2, G3BP1, G3BP2, GCFC2, GEMIN2, GEMIN4, GEMIN5, GEMIN6, GEMIN7, GEMIN8, GLRX3, GPATCH1, GPKOW, GRSF1, GRWD1, GTF2F1, GTF2F2, GTF2H1, GTF2H2, GTF2H3, GTF2H4, HELB, HLTF, HMX2, HNRNPA0, HNRNPA1, HNRNPA1L2, HNRNPA2B1, HNRNPA3, HNRNPAB, HNRNPC, HNRNPD, HNRNPF, HNRNPH1, HNRNPH2, HNRNPH3, HNRNPK, HNRNPL, HNRNPM, HNRNPR, HNRNPU, HNRNPUL1, HSPA1A, HSPA8, HSPD1, HTATSF1, IGF2BP1, IGF2BP2, IGF2BP3, ILF2, ILF3, ISY1, ISY1-RAB43, IVNS1ABP, IWS1, JMJD6, KHDRBS1, KHDRBS3, KHSRP, KIF1C, KIN, KYAT3, LARP4, LARP7, LEO1, LGALS3, LIN28B, LSM1, LSM10, LSM11, LSM2, LSM3, LSM4, LSM5, LSM6, LSM7, LSM8, LUC7L, LUC7L3, MAGOH, MAGOHB, MAK16, MATR3, MBNL1, MBNL2, MBNL3, METTL14, METTL3, MNAT1, MPHOSPH10, MSI2, MTPAP, MTREX, NAA15, NCBP1, NCBP2, NELFE, NFX1, NOL3, NONO, NOVA1, NOVA2, NPM1, NSRP1, NSUN2, NUDT21, NUFIP2, NUSAP1, OBI1, PA2G4, PABPC1, PABPC1L, PABPC4, PABPN1, PAN2, PAN3, PAPOLA, PAPOLG, PARN, PCBP1, PCBP2, PCBP4, PCF11, PDCD11, PDCD7, PDE12, PES1, PHF5A, PHF6, PHRF1, PIK3R1, PKM, PLCB1, PLRG1, PNN, PNPT1, POLDIP3, POLR2A, POLR2B, POLR2C, POLR2D, POLR2E, POLR2F, POLR2G, POLR2H, POLR2I, POLR2J, POLR2K, POLR2L, PPARGC1A, PPIE, PPIG, PPIH, PPIL1, PPIL3, PPIL4, PPP1R8, PPP1R9B, PPP2CA, PPP2R1A, PPP4R2, PPWD1, PQBP1, PRKACA, PRMT5, PRMT7, PRP4K, PRPF18, PRPF19, PRPF3, PRPF31, PRPF38A, PRPF38B, PRPF39, PRPF4, PRPF40A, PRPF40B, PRPF6, PRPF8, PRX, PSIP1, PSPC1, PTBP1, PTBP2, PTBP3, PTCD2, PUF60, PUM1, PUM2, PUS1, QKI, RAB43, RALY, RAMAC, RAVER1, RAVER2, RBFOX1, RBFOX2, RBFOX3, RBM10, RBM11, RBM15, RBM17, RBM20, RBM22, RBM23, RBM25, RBM26, RBM27, RBM28, RBM3, RBM34, RBM38, RBM39, RBM4, RBM41, RBM42, RBM4B, RBM5, RBMX, RBMX2, RBMXL1, RBMY1A1, RBMY1B, RBMY1D, RBMY1E, RBMY1F, RBMY1J, RBPMS, RCC2, RECQL, RHEB, RNASEL, RNF113A, RNF113B, RNF20, RNF40, RNGTT, RNMT, RNPC3, RNPS1, RO60, RP9, RPS10, RPS13, RPS19, RPS26, RPS3, RPS3A, RRAGC, RRP9, RSRC1, RTF1, SAFB, SAFB2, SAP18, SARNP, SART1, SART3, SBDS, SCAF1, SCAF11, SCAF4, SCAF8, SERBP1, SETX, SF1, SF3A1, SF3A2, SF3A3, SF3B1, SF3B2, SF3B3, SF3B4, SF3B5, SF3B6, SFPQ, SFSWAP, SLBP, SLC39A5, SLTM, SLU7, SMN1, SMN2, SMNDC1, SND1, SNRNP200, SNRNP25, SNRNP27, SNRNP35, SNRNP40, SNRNP48, SNRNP70, SNRPA, SNRPA1, SNRPB, SNRPB2, SNRPC, SNRPD1, SNRPD2, SNRPD3, SNRPE, SNRPF, SNRPG, SNRPN, SNU13, SNUPN, SNW1, SON, SPEN, SREK1, SREK1IP1, SRFBP1, SRP68, SRPK1, SRPK2, SRRM1, SRRM2, SRRT, SRSF1, SRSF10, SRSF11, SRSF12, SRSF2, SRSF3, SRSF4, SRSF5, SRSF6, SRSF7, SRSF9, SSB, SSRP1, SSU72, STAU1, STIP1, STRAP, SUB1, SUCLG1, SUGP1, SUGP2, SUPT5H, SUPT6H, SUPV3L1, SYF2, SYMPK, SYNCRIP, TARDBP, TDRD3, TENT2, TENT4B, TFIP11, TGS1, THOC1, THOC2, THOC3, THOC5, THOC6, THOC7, THRAP3, TIA1, TIAL1, TIAM2, TMBIM6, TNRC6B, TNRC6C, TOB1, TRA2A, TRA2B, TRIM56, TRIP6, TRPT1, TSEN15, TSEN2, TSEN34, TSEN54, TSLIG1, TSLIG2, TSLIG3B, TSSK2, TTF2, TUFM, TUT1, TXNL4A, TXNL4B, U2AF1, U2AF1L4, U2AF2, UBE2L3, UBL5, UCHL5, UHMK1, UPF1, UPF2, UPF3B, USB1, USP39, USP4, USP49, UTP18, VIRMA, WAC, WBP11, WBP4, WDR3, WDR33, WDR43, WDR77, WDR83, WT1, WTAP, XAB2, XPO5, XRCC5, XRCC6, XRN2, YBX1, YBX3, YTHDC1, YTHDC2, ZC3H11A, ZC3H14, ZC3H3, ZCCHC8, ZCRB1, ZFP36, ZFP64, ZMAT2, ZMAT5, ZNF326, ZNF473, ZNF638, ZRANB2, ZRSR2
Column: media-4.xlsx-TCGA-GE-Unnamed_1

Genes (624): A1CF, AAR2, AARS1, AATF, ABCF1, ACIN1, ADAR, ADARB1, ADARB2, AFF2, AGGF1, AGO1, AGO2, AGO3, AHCYL1, AHNAK, AICDA, AKAP1, AKAP17A, AKAP8, AKAP8L, AKR1C4, AKT2, ALKBH5, ALYREF, API5, APLP1, APOBEC1, APOBEC2, APOBEC3C, APOLD1, APP, AQR, ARL6IP4, ASCC1, ATP5F1C, ATP6V1G2, BARD1, BCAS2, BCCIP, BCLAF1, BOP1, BRDT, BTG2, BUD13, BUD31, C1QBP, CACTIN, CASC3, CCAR1, CCAR2, CCDC124, CCNB1, CCNH, CCNT1, CD2BP2, CDC40, CDC5L, CDC73, CDK11A, CDK11B, CDK12, CDK13, CDK7, CDK9, CELF1, CELF2, CELF3, CELF4, CELF5, CELF6, CHTOP, CIRBP, CIRSR, CLASRP, CLK1, CLK2, CLK3, CLK4, CLNS1A, CLP1, CMTR1, CNOT1, CNOT6L, CNOT7, CNOT8, CPEB1, CPEB3, CPEB4, CPSF1, CPSF2, CPSF3, CPSF4, CPSF6, CPSF7, CRNKL1, CSDC2, CSTF1, CSTF2, CSTF2T, CSTF3, CTNNBL1, CTR9, CWC15, CWC22, CWC27, DAZAP1, DBR1, DCPS, DDX1, DDX19B, DDX20, DDX21, DDX23, DDX24, DDX27, DDX28, DDX39A, DDX39B, DDX3X, DDX41, DDX46, DDX47, DDX5, DDX51, DDX52, DDX55, DDX6, DHX15, DHX16, DHX30, DHX32, DHX35, DHX38, DHX8, DHX9, DKC1, DNAJC2, DNAJC21, DNAJC8, DQX1, DROSHA, DYRK1A, ECD, EEF2, EFTUD2, EIF2S1, EIF2S2, EIF3A, EIF3D, EIF3G, EIF4A3, EIF4B, EIF4G1, EIF4G2, ELAVL1, ELAVL2, ELAVL4, ERCC2, ERCC3, ERN1, ERN2, ESF1, ESRP1, ESRP2, ESS2, EWSR1, EXOSC9, FAM120A, FASTK, FASTKD2, FASTKD4, FASTKD5, FIP1L1, FKBP4, FMR1, FRG1, FUBP3, FUS, FXR1, FXR2, G3BP1, G3BP2, GCFC2, GEMIN2, GEMIN4, GEMIN5, GEMIN6, GEMIN7, GEMIN8, GLRX3, GPATCH1, GPKOW, GRSF1, GRWD1, GTF2F1, GTF2F2, GTF2H1, GTF2H2, GTF2H3, GTF2H4, GTF2H5, H2AB3, HELB, HLTF, HMX2, HNRNPA0, HNRNPA1, HNRNPA1L2, HNRNPA2B1, HNRNPA3, HNRNPAB, HNRNPC, HNRNPD, HNRNPF, HNRNPH1, HNRNPH2, HNRNPH3, HNRNPK, HNRNPL, HNRNPM, HNRNPR, HNRNPU, HNRNPUL1, HSPA1A, HSPA8, HSPD1, HTATSF1, IGF2BP1, IGF2BP2, IGF2BP3, ILF2, ILF3, ISY1, ISY1-RAB43, IVNS1ABP, IWS1, JMJD6, KHDRBS1, KHDRBS3, KHSRP, KIF1C, KIN, KYAT3, LARP4, LARP7, LEO1, LGALS3, LIN28B, LSM1, LSM10, LSM11, LSM2, LSM3, LSM4, LSM5, LSM6, LSM7, LUC7L, LUC7L2, LUC7L3, MAGOH, MAGOHB, MAK16, MATR3, MBNL1, MBNL2, MBNL3, METTL14, METTL3, MNAT1, MPHOSPH10, MSI2, MTPAP, MTREX, MYOD1, NAA15, NAA38, NCBP1, NCBP2, NELFE, NFX1, NOL12, NOL3, NONO, NOVA1, NOVA2, NPM1, NSRP1, NSUN2, NUDT21, NUFIP2, NUSAP1, OBI1, PA2G4, PABPC1, PABPC1L, PABPC4, PABPN1, PAF1, PAN2, PAN3, PAPOLA, PAPOLG, PARN, PCBP1, PCBP2, PCBP4, PCF11, PDCD11, PDCD7, PDE12, PES1, PHF5A, PHF6, PHRF1, PIK3R1, PKM, PLCB1, PLRG1, PNN, PNPT1, POLDIP3, POLR2A, POLR2B, POLR2C, POLR2D, POLR2E, POLR2F, POLR2G, POLR2H, POLR2I, POLR2J, POLR2K, POLR2L, PPARGC1A, PPIE, PPIG, PPIH, PPIL1, PPIL3, PPIL4, PPP1R8, PPP1R9B, PPP2CA, PPP2R1A, PPP4R2, PPWD1, PQBP1, PRKACA, PRMT5, PRMT7, PRP4K, PRPF18, PRPF19, PRPF3, PRPF31, PRPF38A, PRPF38B, PRPF39, PRPF4, PRPF40A, PRPF40B, PRPF6, PRPF8, PRX, PSIP1, PSPC1, PTBP1, PTBP2, PTBP3, PTCD2, PUF60, PUM1, PUM2, PUS1, QKI, RAB43, RALY, RAMAC, RAVER1, RAVER2, RBFOX1, RBFOX2, RBFOX3, RBM10, RBM11, RBM15, RBM15B, RBM17, RBM20, RBM22, RBM23, RBM25, RBM26, RBM27, RBM28, RBM3, RBM34, RBM38, RBM39, RBM4, RBM41, RBM42, RBM4B, RBM5, RBM8A, RBMX, RBMX2, RBMXL1, RBMY1A1, RBMY1B, RBMY1D, RBMY1E, RBMY1F, RBMY1J, RBPMS, RCC2, RECQL, RHEB, RNASEL, RNF113A, RNF113B, RNF20, RNF40, RNGTT, RNMT, RNPC3, RNPS1, RO60, RP9, RPS10, RPS13, RPS19, RPS26, RPS3, RPS3A, RRAGC, RRP9, RSRC1, RTF1, SAFB, SAFB2, SAP18, SARNP, SART1, SART3, SBDS, SCAF1, SCAF11, SCAF4, SCAF8, SCNM1, SERBP1, SETX, SF1, SF3A1, SF3A2, SF3A3, SF3B1, SF3B2, SF3B3, SF3B4, SF3B5, SF3B6, SFPQ, SFSWAP, SLBP, SLC39A5, SLTM, SLU7, SMN1, SMN2, SMNDC1, SND1, SNRNP200, SNRNP25, SNRNP27, SNRNP35, SNRNP40, SNRNP48, SNRNP70, SNRPA, SNRPA1, SNRPB, SNRPB2, SNRPC, SNRPD1, SNRPD2, SNRPD3, SNRPE, SNRPF, SNRPG, SNRPN, SNU13, SNUPN, SNW1, SON, SPEN, SREK1, SREK1IP1, SRFBP1, SRP68, SRPK1, SRPK2, SRRM1, SRRM2, SRRM4, SRRT, SRSF1, SRSF10, SRSF11, SRSF12, SRSF2, SRSF3, SRSF4, SRSF5, SRSF6, SRSF7, SRSF8, SRSF9, SSB, SSRP1, SSU72, STAU1, STIP1, STRAP, SUB1, SUCLG1, SUGP1, SUGP2, SUPT5H, SUPT6H, SUPV3L1, SYF2, SYMPK, SYNCRIP, TAF15, TARDBP, TDRD3, TENT2, TENT4B, TFIP11, TGS1, THOC1, THOC2, THOC3, THOC5, THOC6, THOC7, THRAP3, TIA1, TIAL1, TIAM2, TMBIM6, TNRC6B, TNRC6C, TOB1, TRA2A, TRA2B, TRIM56, TRIP6, TRPT1, TSEN15, TSEN2, TSEN34, TSEN54, TSLIG1, TSLIG2, TSLIG3B, TTF2, TUFM, TUT1, TXNL4A, TXNL4B, U2AF1, U2AF1L4, U2AF2, UBE2L3, UBL5, UCHL5, UHMK1, UPF1, UPF2, UPF3B, USB1, USP39, USP4, USP49, UTP18, VIRMA, WAC, WBP11, WBP4, WDR3, WDR33, WDR43, WDR77, WDR83, WT1, WTAP, XAB2, XPO5, XRCC5, XRCC6, XRN2, YBX1, YBX3, YTHDC1, YTHDC2, ZC3H11A, ZC3H14, ZC3H3, ZCCHC8, ZCRB1, ZFP36, ZFP64, ZMAT2, ZMAT5, ZNF326, ZNF473, ZNF638, ZRANB2, ZRSR2
Column: media-4.xlsx-TARGET-GE-Survival_associations_for_gene_expression_of_RBPs_in_TARGET_coxph_function_All_confounding_variables_evaluated_in_the_model_are_included

Genes (613): A1CF, AAR2, AARS1, ABCF1, ACIN1, ADAR, ADARB1, ADARB2, AFF2, AGGF1, AGO1, AGO2, AGO3, AHCYL1, AHNAK, AICDA, AKAP1, AKAP17A, AKAP8, AKAP8L, AKR1C4, AKT2, ALKBH5, ALYREF, API5, APLP1, APOBEC1, APOBEC2, APOBEC3C, APOLD1, APP, AQR, ARL6IP4, ASCC1, ATP5F1C, ATP6V1G2, BARD1, BCAS2, BCCIP, BCLAF1, BRDT, BTG2, BUD13, BUD31, C1QBP, CACTIN, CASC3, CCAR1, CCAR2, CCDC124, CCNB1, CCNH, CCNT1, CD2BP2, CDC40, CDC5L, CDC73, CDK11A, CDK11B, CDK12, CDK13, CDK7, CDK9, CELF1, CELF2, CELF3, CELF4, CELF5, CELF6, CHTOP, CIRBP, CIRSR, CLASRP, CLK1, CLK2, CLK3, CLK4, CLNS1A, CLP1, CMTR1, CNOT1, CNOT6L, CNOT7, CNOT8, CPEB1, CPEB3, CPEB4, CPSF1, CPSF2, CPSF3, CPSF4, CPSF6, CPSF7, CRNKL1, CSDC2, CSTF1, CSTF2, CSTF2T, CSTF3, CTNNBL1, CTR9, CWC15, CWC22, CWC27, DAZAP1, DBR1, DCPS, DDX1, DDX19B, DDX20, DDX21, DDX23, DDX24, DDX27, DDX28, DDX39A, DDX39B, DDX3X, DDX41, DDX46, DDX47, DDX5, DDX51, DDX55, DDX6, DHX15, DHX16, DHX30, DHX32, DHX35, DHX38, DHX8, DHX9, DKC1, DNAJC2, DNAJC21, DNAJC8, DQX1, DROSHA, DYRK1A, ECD, EEF2, EFTUD2, EIF2S1, EIF2S2, EIF3A, EIF3D, EIF3G, EIF4A3, EIF4B, EIF4G1, EIF4G2, ELAVL1, ELAVL2, ELAVL4, ERCC2, ERCC3, ERN1, ERN2, ESF1, ESRP1, ESRP2, ESS2, EWSR1, EXOSC9, FAM120A, FASTK, FASTKD2, FASTKD4, FASTKD5, FIP1L1, FKBP4, FMC1-LUC7L2, FMR1, FRG1, FUBP3, FUS, FXR1, FXR2, G3BP1, G3BP2, GCFC2, GEMIN2, GEMIN4, GEMIN5, GEMIN6, GEMIN7, GEMIN8, GLRX3, GPATCH1, GPKOW, GRSF1, GRWD1, GTF2F1, GTF2F2, GTF2H1, GTF2H2, GTF2H3, GTF2H4, HELB, HLTF, HMX2, HNRNPA0, HNRNPA1, HNRNPA1L2, HNRNPA2B1, HNRNPA3, HNRNPAB, HNRNPC, HNRNPD, HNRNPF, HNRNPH1, HNRNPH2, HNRNPH3, HNRNPK, HNRNPL, HNRNPM, HNRNPR, HNRNPU, HNRNPUL1, HSPA1A, HSPA8, HSPD1, HTATSF1, IGF2BP1, IGF2BP2, IGF2BP3, ILF2, ILF3, ISY1, ISY1-RAB43, IVNS1ABP, IWS1, JMJD6, KHDRBS1, KHDRBS3, KHSRP, KIF1C, KIN, KYAT3, LARP4, LARP7, LEO1, LGALS3, LIN28B, LSM1, LSM10, LSM11, LSM2, LSM3, LSM4, LSM5, LSM6, LSM7, LSM8, LUC7L, LUC7L3, MAGOH, MAGOHB, MAK16, MATR3, MBNL1, MBNL2, MBNL3, METTL14, METTL3, MNAT1, MPHOSPH10, MSI2, MTPAP, MTREX, MYOD1, NAA15, NCBP1, NCBP2, NELFE, NFX1, NOL3, NONO, NOVA1, NOVA2, NPM1, NSRP1, NSUN2, NUDT21, NUFIP2, NUSAP1, OBI1, PA2G4, PABPC1, PABPC1L, PABPC4, PABPN1, PAF1, PAN2, PAN3, PAPOLA, PAPOLG, PARN, PCBP1, PCBP2, PCBP4, PCF11, PDCD11, PDCD7, PDE12, PES1, PHF5A, PHF6, PHRF1, PIK3R1, PKM, PLCB1, PLRG1, PNN, PNPT1, POLDIP3, POLR2A, POLR2B, POLR2C, POLR2D, POLR2E, POLR2F, POLR2G, POLR2H, POLR2I, POLR2J, POLR2K, POLR2L, PPARGC1A, PPIE, PPIG, PPIH, PPIL1, PPIL3, PPIL4, PPP1R8, PPP1R9B, PPP2CA, PPP2R1A, PPP4R2, PPWD1, PQBP1, PRKACA, PRMT5, PRMT7, PRP4K, PRPF18, PRPF19, PRPF3, PRPF31, PRPF38A, PRPF38B, PRPF39, PRPF4, PRPF40A, PRPF40B, PRPF6, PRPF8, PRX, PSIP1, PSPC1, PTBP1, PTBP2, PTBP3, PTCD2, PUF60, PUM1, PUM2, PUS1, QKI, RAB43, RALY, RAMAC, RAVER1, RAVER2, RBFOX1, RBFOX2, RBFOX3, RBM10, RBM11, RBM15, RBM17, RBM20, RBM22, RBM23, RBM25, RBM26, RBM27, RBM28, RBM3, RBM34, RBM38, RBM39, RBM4, RBM41, RBM42, RBM4B, RBM5, RBMX, RBMX2, RBMXL1, RBMY1A1, RBMY1B, RBMY1D, RBMY1E, RBMY1F, RBMY1J, RBPMS, RCC2, RECQL, RHEB, RNASEL, RNF113A, RNF113B, RNF20, RNF40, RNGTT, RNMT, RNPC3, RNPS1, RO60, RP9, RPS10, RPS13, RPS19, RPS26, RPS3, RPS3A, RRAGC, RRP9, RSRC1, RTF1, SAFB, SAFB2, SAP18, SARNP, SART1, SART3, SBDS, SCAF1, SCAF11, SCAF4, SCAF8, SERBP1, SETX, SF1, SF3A1, SF3A2, SF3A3, SF3B1, SF3B2, SF3B3, SF3B4, SF3B5, SF3B6, SFPQ, SFSWAP, SLBP, SLC39A5, SLTM, SLU7, SMN1, SMN2, SMNDC1, SND1, SNRNP200, SNRNP25, SNRNP27, SNRNP35, SNRNP40, SNRNP48, SNRNP70, SNRPA, SNRPA1, SNRPB, SNRPB2, SNRPC, SNRPD1, SNRPD2, SNRPD3, SNRPE, SNRPF, SNRPG, SNRPN, SNU13, SNUPN, SNW1, SON, SPEN, SREK1, SREK1IP1, SRFBP1, SRP68, SRPK1, SRPK2, SRRM1, SRRM2, SRRM4, SRRT, SRSF1, SRSF10, SRSF11, SRSF12, SRSF2, SRSF3, SRSF4, SRSF5, SRSF6, SRSF7, SRSF9, SSB, SSRP1, SSU72, STAU1, STIP1, STRAP, SUB1, SUCLG1, SUGP1, SUGP2, SUPT5H, SUPT6H, SUPV3L1, SYF2, SYMPK, SYNCRIP, TARDBP, TDRD3, TENT2, TENT4B, TFIP11, TGS1, THOC1, THOC2, THOC3, THOC5, THOC6, THOC7, THRAP3, TIA1, TIAL1, TIAM2, TMBIM6, TNRC6B, TNRC6C, TOB1, TRA2A, TRA2B, TRIM56, TRIP6, TRPT1, TSEN15, TSEN2, TSEN34, TSEN54, TSLIG1, TSLIG2, TSLIG3B, TTF2, TUFM, TUT1, TXNL4A, TXNL4B, U2AF1, U2AF1L4, U2AF2, UBE2L3, UBL5, UCHL5, UHMK1, UPF1, UPF2, UPF3B, USB1, USP39, USP4, USP49, UTP18, VIRMA, WAC, WBP11, WBP4, WDR3, WDR33, WDR43, WDR77, WDR83, WT1, WTAP, XAB2, XPO5, XRCC5, XRCC6, XRN2, YBX1, YBX3, YTHDC1, YTHDC2, ZC3H11A, ZC3H14, ZC3H3, ZCCHC8, ZCRB1, ZFP36, ZFP64, ZMAT2, ZMAT5, ZNF326, ZNF473, ZNF638, ZRANB2, ZRSR2
Column: media-4.xlsx-TARGET-GE-Unnamed_1

Genes (9): DYRK1A, PTBP2, SCAF8, SREK1, SRSF8, SYF2, WBP11, WTAP, ZNF326
Column: NIHPP2024.02.04.578798V1-supplement-1.pdf-8-noPIK3R1CLK1

Paper: PMC10871255
